Paper: PMC11475698
Gene lists read by software from the paper's tables and supplementary files (Rummagene). Names were converted to human gene symbols, whatever the organism studied; row order is not kept.

Column: animals-14-02874.nxml-Table_2-Candidate_Gene
Genes (5): CNTNAP5, KIAA0930, PKD2, SLC39A12, TXLNB

Column: animals-14-02874.nxml-Table_3-Genes
Genes (12): COG6, COL21A1, DOCK9, GFRA2, GSE1, IRF8, MTHFSD, OLFM3, PAN3, PRMT6, SUCLG1, WASF3
